Paper: PMC11894594
Gene lists read by software from the paper's tables and supplementary files (Rummagene). Names were converted to human gene symbols, whatever the organism studied; row order is not kept.

Column: Supplementary_Data2.pdf-1-Gene
Genes (6): SREBF1 INSIG2 SREBF2 TP53 AMFR SCAP
